Paper: PMC11317293
Source: Rummagene, which extracts columns of genes from supplementary tables. Genes are given as human symbols even where the study used another organism, and not in the table's order.

Column: Table1.DOCX-0-CTD
Genes (842): AACS AARS1 ABCB1 ABCB11 ABCB4 ABCB6 ABCB9 ABCC2 ABCC3 ABCC4 ABCC5 ABCC9 ABCG5 ABCG8 ABHD4 ABL1 ABLIM3 ACACA ACACB ACAT2 ACE ACE2 ACHE ACLY ACMSD ACOT2 ACSL1 ACSM3 ACTA1 ACTA2 ACTN1 ADGRE1 ADH4 ADIPOQ ADIPOR1 AEN AGER AGRN AGRP AGT AHR AIFM1 AIFM2 AK3 AK4 AKT1 AKT2 AKT3 ALAS2 ALB ALDH18A1 ALDH1A1 ALDOA ALOX15 ALPL AMBP ANGPT1 ANGPTL4 ANGPTL8 APAF1 APEX1 APOA5 APOF APPL1 AQP7 ARFGAP3 ARFGEF2 ARG1 ARHGEF10 ARL1 ARPC5L ARRDC3 ASL ASNS ATF3 ATF4 ATF5 ATF6 ATM ATOSA ATP1A2 ATP1A3 ATP2A2 ATP5MC2 ATP6V0D2 ATR AURKB AVEN B2M BAD BAG1 BAX BCAR3 BCAT2 BCL2 BCL2L1 BCL6 BDNF BECN1 BHLHE40 BIRC5 BMAL1 BMF BMP2 BMP4 BNIP3 BPGM BRD2 BTG2 BUB1B CACNA1D CANX CARS1 CASP1 CASP14 CASP3 CASP4 CASP5 CASP7 CASP8 CASQ1 CAT CBY1 CCDC38 CCDC77 CCDC90B CCL2 CCL24 CCL7 CCN2 CCNB1 CCNB2 CCNC CCND1 CCND2 CCNE1 CCNF CCNG1 CCNG2 CCR2 CD14 CD40LG CD52 CD63 CD74 CDC16 CDC20 CDC25A CDC25B CDC34 CDC42 CDH1 CDIP1 CDK1 CDK2 CDK4 CDK5R1 CDK6 CDK7 CDK8 CDKN1A CDKN1B CEBPA CERS5 CFD CHEK1 CHEK2 CHUK CISH CKAP2 CLDN2 CLDN3 CMBL CNPPD1 COL4A1 CPT1A CPTP CREB1 CREB3L2 CREBRF CRELD2 CROT CRP CST3 CTDP1 CTDSP2 CTH CTNNB1 CTSC CTTN CTTNBP2NL CXCL1 CXCL13 CXCL2 CXCL8 CXCL9 CYBA CYBB CYCS CYP11A1 CYP17A1 CYP19A1 CYP1A1 CYP1A2 CYP1B1 CYP27A1 CYP27B1 CYP2E1 CYP3A4 CYP7A1 CYP7B1 CYP8B1 DAPK1 DCXR DDHD1 DDI2 DDIT3 DDIT4 DDIT4L DDX17 DDX24 DENR DEPTOR DFFA DGAT2 DGKA DHX37 DHX9 DIABLO DLAT DLGAP5 DMBT1 DMXL2 DNAJB9 DNM1L DNMBP DNMT1 DPEP1 DPP9 DUSP1 DUSP22 DUSP4 DUSP5 E2F4 ECH1 ECI1 EDA2R EDN1 EFNA1 EGR1 EIF1 EIF2AK3 EIF2S1 EIF2S2 EIF3C EIF4E EIF4EBP1 ELF4 ELK4 ELOVL6 EMB ENO2 ENTPD7 EP400 EPRS1 EQTN ERBB3 ERN1 ERO1A ESR1 ESR2 ESRRA FAAP20 FABP2 FABP3 FABP7 FAM149A FAM32A FAS FASN FBP1 FBXO22 FBXO30 FBXO32 FECH FGF1 FGF21 FGR FICD FIS1 FKBP1A FLVCR2 FMO3 FN1 FNDC5 FOS FOXA2 FOXO1 FOXO3 FSHB FUT4 G0S2 G6PC1 G6PD GAD1 GADD45A GARS1 GBE1 GBP1 GCG GCK GCKR GCLC GCLM GCNT3 GDF15 GFAP GHRL GHSR GIMD1 GLS GMPPB GMPR GNMT GOLPH3L GOT1 GPAM GPAT3 GPHN GPIHBP1 GPNMB GPR22 GPRIN3 GPT GSK3A GSK3B GSN GSPT1 GSR GSTA1 GSTM2 GSTP1 GYPA GYS1 H1-2 H2AX HAL HAMP HAVCR1 HEATR6 HEMGN HERC3 HERPUD1 HHEX HIF1A HMGB1 HMGCR HMOX1 HNF4A HNRNPK HOOK2 HRAS HRH2 HSPA5 HSPA9 HSPH1 HTATIP2 HTR1A HTR2A HYKK HYOU1 IARS1 ICAM1 IDE IDI1 IFITM3 IFNA1 IFNG IGF1 IGF1R IGF2 IGF2R IGFBP1 IKBKB IL10 IL13 IL15RA IL17RB IL1B IL1RN IL33 IL6 INMT INS INSIG1 INSIG2 INSR IRF2BP2 IRF3 IRF5 IRF7 IRS1 IRS2 ISCU ITGB1 ITGB8 ITPR1 ITPR2 JKAMP JUN JUNB JUND KBTBD12 KEAP1 KLF15 KLF9 KLHL33 KRAS KRT19 KRT80 LAMC2 LARS1 LCE1D LCN2 LCORL LDHA LDLR LEAP2 LEP LHB LINGO3 LMCD1 LMNA LOX LPAR3 LPIN2 LSS LTN1 LURAP1L LYST MAD2L1 MAFG MAGOHB MAN1A2 MAP1LC3B MAP2K3 MAP3K2 MAP3K7 MAP4K2 MAPK1 MAPK10 MAPK14 MAPK3 MAPK8 MAPK9 MCL1 MCM10 MCTP2 MDM2 ME1 MED29 MEF2A MEF2B MEF2C MEF2D METTL1 METTL22 MFN2 MFSD2A MGAT2 MID1IP1 MIMS1 MME MMP10 MMP14 MMP19 MMP2 MMP9 MOCOS MPO MRC1 MSC MSMO1 MT-ATP6 MT-CO1 MT1A MT1F MT1M MT2A MTDH MTOR MVD MX2 MYC MYD88 MYH6 MYH7 MYZAP NAGLU NAMPT NARS1 NCAPD2 NCF1 NCOA1 NEDD9 NFE2L1 NFE2L2 NFKB1 NFKB2 NFKBIA NIN NINJ1 NMUR1 NOCT NOD1 NOP58 NOS1 NOS2 NOS3 NOX4 NPHS1 NPPA NPY NQO1 NR0B2 NR1D1 NR1I2 NR1I3 NR3C1 NR4A1 NR4A2 NR4A3 NRAS NRF1 NTPCR NTRK2 NUPR1 OAT OGA OGG1 OLR1 ONECUT1 OPA1 ORAI3 OSGIN1 OTUB2 OTUD1 P2RX7 P4HB PANK1 PARP1 PCK1 PDE8A PDHA1 PDIA5 PDK1 PDK4 PDLIM1 PDLIM3 PDPK1 PDRG1 PDX1 PENK PER1 PFKFB1 PGM2 PHGDH PHKG1 PHLDA3 PIAS2 PIDD1 PIK3C3 PIK3CA PIK3CB PIK3CG PIK3R1 PILRA PIR PKLR PLA2G12A PLAAT2 PLAT PLD1 PLEKHB1 PLIN2 PLK2 PLPPR1 PLTP PMEPA1 PMM2 PNPLA3 PNPLA6 PODXL POLR3F POMC PON1 POU5F1 PPAN PPARA PPARG PPARGC1A PPFIBP1 PPM1D PPM1K PPP1R15A PPP1R3C PPP4R2 PRC1 PRDM1 PRDX2 PRKAA1 PRKAA2 PRKAB2 PRKAG2 PRKCA PRKCB PRKCZ PRL PSAT1 PTEN PTGFR PTGS2 PTPN1 PXMP4 PYCR1 PYGL RAB11A RAB33A RAB5A RAD51C RAF1 RBP4 RBP7 RD3L REG3G RELA RETN RFFL RGS2 RHD RHOA RHOBTB1 RICTOR RIPK1 RIPK2 RIPK3 RLF RNASEL RND1 RND3 RNF121 RO60 RPS6 RPS6KA2 RPS6KA5 RPS6KB1 RRM2 RRM2B RSL1D1 RTN3 RUNX1 RUNX2 RXRA SALL1 SARS1 SAT1 SBK1 SCAMP1 SCD SDF2L1 SDS SEC23B SEC62 SELENOP SELP SEPHS2 SERPINC1 SERPINE1 SERTAD1 SESN1 SESN2 SETX SEZ6 SFN SGK1 SGK2 SH3BP5 SIAH2 SIK1 SIRT1 SIRT2 SIRT3 SIRT4 SIRT5 SIRT7 SIVA1 SKP2 SLC10A1 SLC10A2 SLC12A8 SLC15A1 SLC16A10 SLC16A6 SLC19A2 SLC19A3 SLC1A4 SLC22A1 SLC22A2 SLC22A3 SLC22A4 SLC22A5 SLC25A20 SLC25A37 SLC25A47 SLC29A4 SLC2A2 SLC2A4 SLC2A5 SLC3A2 SLC41A3 SLC46A3 SLC47A1 SLC47A2 SLC4A1 SLC6A6 SLC6A9 SLC7A1 SLC7A11 SLC7A5 SLCO1A2 SLCO2B1 SMAGP SNAI2 SOD1 SOD2 SON SORL1 SP1 SP3 SP4 SP7 SPSB1 SQSTM1 SRD5A3 SREBF1 SREBF2 SRM SRR SST ST3GAL2 STAR STK11 STRBP SULF2 SULT4A1 TAF15 TALDO1 TANC2 TAOK1 TBC1D4 TBCCD1 TBX3 TCEAL7 TCP11L2 TDO2 TELO2 TFAM TFE3 TFRC TGFB1 TH THRSP TIMM17B TIMP3 TIPARP TKFC TLR1 TLR2 TLR3 TLR4 TLR5 TLR6 TLR7 TLR8 TMEM140 TMEM71 TMOD4 TMPRSS2 TNF TNFAIP8 TNFRSF10A TNFRSF10B TNFRSF1A TNFRSF21 TNFRSF25 TNFRSF9 TNFSF12 TP53 TP53INP1 TPCN1 TRADD TRAF2 TRAF3 TRAF4 TRAFD1 TRIM21 TRIM39 TRPC1 TSKU TSPAN12 TXNIP TXNRD1 UAP1L1 UBE2B UBE2G2 UCP2 UGT2A3 ULK1 ULK2 UNKL USP3 VARS1 VDR VEGFA VEGFB VGLL4 VIM VNN1 VPS53 VSNL1 VWF WARS1 WWC2 XBP1 XPC XRCC1 YARS1 YPEL2 ZBTB16 ZBTB21 ZFP36 ZFP57

Column: Table1.DOCX-0-SWISS
Genes (49): ACHE ADORA1 CA1 CA12 CA2 CA9 CDC7 CHRNA4 CHRNB2 DAO DHFR DPYD EGFR ESR2 F2 F9 GDA GPR84 HEXA HEXB HRH2 HRH3 HRH4 HTR5A IDO1 INMT ITGAV ITGB3 KLK1 METAP2 NISCH NOS1 NOS2 NOS3 NUDT1 PDE5A PLAU PLAUR PLG PNP PRSS1 S100B SLC22A1 SLC47A1 TAAR1 TYMP TYMS UPP1 XDH

Column: Table1.DOCX-0-TargetNet
Genes (106): ABCG2 ACE ACHE ADRA2B ADRA2C AHR AKR1B1 ALOX15 ALOX5 ALPL ANPEP APOBEC3A APOBEC3G APP AR ATP4A BCL2A1 CA1 CA12 CA13 CA14 CA2 CA4 CA5A CA5B CA6 CA7 CA9 CACNA1B CASP9 CDC25B CES1 CES2 CHRM1 CHRM2 CHRM3 CHRM4 CHRNA4 CNR1 CNR2 CSNK2A1 CTDSP1 CTSL CXCR2 CYP19A1 CYP1A2 CYP2C19 DNMT1 DPP4 DPP7 DRD2 DRD5 DUSP3 DYRK1A ESR1 ESR2 F2 FDPS GALR3 GPR35 GRIA2 GRIN2B GRM4 HDAC4 HRH1 HRH2 HRH4 HTR1E HTR3A HTR5A HTR6 L3MBTL1 LACTBL1 MAOA MAOB MCL1 METAP2 MGLL MIF NOS1 NOS2 NOS3 NR2F2 PLA2G1B PLAT PLAU PLIN1 PNP PRSS1 PRSS2 PTGS1 PTGS2 RAC1 RELA RORA RPS6KA3 RPS6KB1 S1PR2 S1PR4 SIGMAR1 SIRT1 SIRT2 SLC9A1 TAAR1 TLR9 TUBA1A

Column: Table1.DOCX-0-Drugbank
Genes (8): ETFDH PRKAB1 SLC22A1 SLC22A2 SLC22A3 SLC29A4 SLC47A1 SLC47A2

Column: Table1.DOCX-1-ID
Genes (442): ABAT ABCA13 ABCC4 ABCC6 ABCC8 ABHD14B ACOXL ACSBG1 ACSM5 ADAMTS8 ADCY9 ADGRF5 ADHFE1 AKR1A1 ALK AMIGO1 AMPD1 AMPH ANKDD1B ANKHD1-EIF4EBP3 ANKRD29 ANKRD44 ANKRD45 ANKRD65 ANOS1 AQP5 AQP6 ARRDC5 ATAD3C ATG16L2 ATOSA ATP13A4 ATP5MG ATP8A2 ATXN7 AZIN2 BCDIN3D BCL6 BDH2 BEST4 BORCS8 BTBD9 BTK BTLA C10orf143 C11orf16 C12orf42 C12orf76 C19orf18 C1QL2 C1QTNF7 C3orf62 C6 CA5B CABLES1 CACNA2D2 CACNB4 CAPN3 CARMIL3 CATSPERE CAV3 CBX7 CCDC177 CCDC181 CCDC190 CCDC66 CCDC88C CCL14 CCL17 CCR2 CD1E CD200R1 CD302 CD40LG CD5 CD74 CDKL2 CENPC CERKL CERS4 CES4A CFAP91 CFTR CHADL CIITA CIRBP CISH CLEC18A CLEC18B CLEC2D CLEC3B CLEC9A CLHC1 CLIC6 CLNK COL21A1 COL4A3 COX14 CPA3 CPEB3 CPED1 CPXM2 CRY2 CRYGN CRYM CSAD CTF1 CX3CR1 CXCL17 CYP17A1 CYP2U1 CYP4B1 CYP4X1 DAAM2 DAPK2 DENND1C DEXI DHRS4L2 DMD DMRTC1 DMTF1 DNAH12 DNAJC28 DNASE2 DNASE2B DRAM1 DRC12 ECHDC2 EFHC2 ELAPOR1 ENPP5 ENTPD3 ENTREP1 EPHX1 EPHX2 ERC2 ERO1B ESYT3 ETV1 EXPH5 FAIM2 FAM13B FAM184A FBXO9 FCRL6 FDX2 FGD3 FGFBP2 FHAD1 FITM1 FMC1 FNIP2 FRS3 FUCA1 FYB2 FYCO1 GAB3 GALNT11 GAPT GATA1 GCGR GCSAML GDAP1 GDF15 GDPD1 GGA2 GGT6 GGTLC1 GLB1L3 GLIPR1L2 GLS2 GMPR GNG7 GPD1L GPLD1 GPR174 GPR31 GPRIN2 GRIA1 GRM6 GSTA3 GSTA4 GUCY1A1 HAPLN4 HHATL HLA-DMA HLA-DMB HLA-DOB HLA-DPA1 HLA-DPB1 HLA-DQA1 HLA-DQB1 HLA-DRA HLA-DRB1 HLA-DRB5 HLF HMGN3 HPGDS ICAM5 IKZF4 IL2 IL33 INAFM2 INPP5J IRX2 IRX5 IRX6 ITGA8 ITIH4 ITPKB IVD JAML JPH1 KCNJ11 KCNJ15 KCNK16 KCNS3 KHDRBS2 KLHDC8B KLRB1 KLRG1 KMT2E KRTAP2-2 LCA5 LDHD LIFR LIPT1 LRIG1 LRP2BP LRRC3C LRRC4 LUZP2 LYRM9 MADCAM1 MAGEH1 MAGI3 MAPK13 MCOLN2 MCTP2 MERTK MGP MICU3 MOAP1 MOK MPP7 MS4A2 MS4A4E MTURN MTUS1 MUSK MYLIP NAPSA NDNF NDUFA11 NDUFA7 NECAB3 NEIL1 NEUROD1 NFIX NGF NIBAN1 NKIRAS1 NOTCH2NLR NPC2 NPRL2 NR3C2 NRL NRTN NRXN3 NUDT14 NUPR1 NWD1 OGT OPHN1 P2RY13 PAPLN PARP15 PCP2 PDE6C PDIK1L PDZD9 PELI1 PET100 PGM5 PGPEP1 PHKG2 PIGR PLAAT1 PLEKHB1 PLPPR1 PNMA8C POU2AF1 POU6F1 PPM1M PPP1R13B PRDM16 PRICKLE4 PRKCD PRKCE PRRT3 PTCHD4 PXK PXMP4 PZP RAB44 RALGPS1 RAP1GAP RFTN2 RMDN2 RNF130 RNF175 RNF180 RNFT1 ROM1 RORA RORB RPS6KA5 RSBN1L RTL5 SCART1 SCGB3A1 SCML4 SCN1A SCN4A SCN4B SCN7A SCUBE3 SEC14L3 SEC14L6 SELENOK SENP8 SEPTIN1 SETD4 SETDB2 SGF29 SH2B1 SH3BP5 SIX1 SLAMF1 SLC16A11 SLC25A23 SLC25A42 SLC26A5 SLC34A2 SLC38A4 SLC38A6 SLC47A1 SLC4A8 SLC5A11 SLC6A18 SLC9A9 SMAD9 SMARCD3 SMARCE1 SNAI3 SNX20 SNX30 SORCS2 SPATA6L SPRYD4 SPTLC2 STIMATE STIMATE-MUSTN1 STING1 STK32A STK33 STX10 SULT1A3 SUOX SUSD2 SUSD3 SUSD4 TASL TCEA3 TCTA TESPA1 TFAP2E THSD7B TLR2 TLR5 TMA7 TMEM150A TMEM163 TMEM168 TMEM215 TMEM243 TMEM50B TP53INP1 TPPP TRAF3IP3 TRDMT1 TREML1 TRIP6 TSLP TSPOAP1 TTC23L TTC28 TTC39B TTLL2 UPRT UQCR10 USP4 VMAC WDR83 WFIKKN2 XCR1 ZBED8L ZC3H12D ZDHHC11 ZDHHC11B ZFP2 ZFP3 ZNF10 ZNF20 ZNF248 ZNF25 ZNF254 ZNF394 ZNF396 ZNF44 ZNF441 ZNF483 ZNF490 ZNF493 ZNF502 ZNF506 ZNF512 ZNF540 ZNF555 ZNF556 ZNF563 ZNF57 ZNF589 ZNF626 ZNF655 ZNF682 ZNF709 ZNF747 ZNF77 ZNF791 ZNF831 ZSCAN31
